Paper: PMC8313935
Gene lists read by software from the paper's tables and supplementary files (Rummagene). Names were converted to human gene symbols, whatever the organism studied; row order is not kept.

Column: turkjbio-45-262.nxml--Target_genes
Caption: The most significant enriched terms (potential function and pathway of target genes) based on biological process GO† enrichment of the novel candidate miRNAs in the esophageal tissuesDTNBP1MITFGALTPRG3NEFLRAP1A0.0320.047RRM2BHOMER20.0390.042
Genes (8): DTNBP1, GALT, HOMER2, MITF, NEFL, PRG3, RAP1A, RRM2B
